Source: Rummagene, which extracts columns of genes from supplementary tables. Genes are given as human symbols even where the study used another organism, and not in the table's order.

Genes (17): BRDT, CTCFL, DCAF4L2, FEZF2, FGFBP2, FTHL17, GABRA5, KIF1A, MORC1, MPPED1, NOBOX, NTS, PAGE2, PAGE2B, PHOX2A, SOX14, SPDYC
Column: Table3.xlsx-up-regulated_DEGs-gene_name; Table3.xlsx-up-regulated_DEGs-gene_id
Caption: Click here for additional data file

Genes (16): CRNN, DEFB103A, DEFB4A, DEFB4B, ENDOU, FABP4, HRNR, KPRP, KRT2, KRT76, KRTAP9-8, LCE3B, MUC21, SMR3B, SPINK7, TGM3
Column: Table3.xlsx-down-regulated_DEGs-gene_name; Table3.xlsx-down-regulated_DEGs-gene_id
Caption: Click here for additional data file

Genes (633): A2ML1, ABCA12, ABCB11, ABCG4, ABLIM1, ABTB3, ACAA1, ACER1, ACKR1, ACKR2, ACP3, ACP7, ADAMTSL4, ADAP2, ADGRL2, ADRB2, AIF1L, AKR1B10, ALDH3B2, ALOX12B, ALOXE3, ALS2CL, AMER2, ANKRD22, ANKRD31, ANKRD35, ANXA1, ANXA9, AOC1, APOBEC3A, AQP3, ARG1, ARHGAP40, ARHGEF10L, ARHGEF37, ARSF, ARSH, ASPG, ASPRV1, ASTL, ATG9B, ATP10B, ATP13A4, ATP6V0A1, ATP6V0A4, AZGP1, B3GNT8, BDH1, BICDL2, BLNK, BNIPL, BPIFC, BSPRY, C15orf62, C19orf33, C1orf116, C5AR2, C6orf132, C7orf57, C8orf74, CALML3, CALML5, CAPNS2, CARD14, CARD18, CARHSP1, CBLC, CCDC120, CCDC69, CCL24, CCR7, CD164L2, CD177, CD22, CD24, CD244, CD79A, CDA, CDH16, CDSN, CEACAM1, CEACAM19, CEACAM21, CEACAM5, CEACAM6, CEACAM7, CERS3, CES2, CFP, CHI3L2, CHST2, CIDEA, CIMAP2, CITED4, CKMT1A, CKMT1B, CLCA4, CLDN17, CLDN4, CLEC10A, CLEC4D, CLIC3, CLTB, CMA1, CNFN, CNR2, CPEB4, CRABP2, CRCT1, CRISP3, CRNN, CRYBG2, CST3, CST6, CSTA, CSTB, CTSG, CWH43, CXCL17, CXCR1, CXCR2, CXorf66, CYP2C18, CYP2C19, CYP2C9, CYP4B1, CYP4F12, CYP4F22, CYP8B1, CYSRT1, DEFA3, DEFB1, DEFB103A, DEFB103B, DEFB104A, DEFB104B, DEFB4A, DEFB4B, DENND2C, DHRS1, DHRS9, DLX3, DMKN, DNASE1L3, DPEP2NB, DSC2, DSG1, DSG3, DSP, DUOX1, DUOXA1, DUOXA2, DYNAP, ECM1, EHF, ELOVL4, ELOVL7, EMP1, ENDOU, ENKUR, EPGN, EPHA1, EPHB3, EPN3, EPPK1, EPS8L1, EREG, ESRP2, EVPL, FABP12, FABP4, FABP5, FAM25A, FAM25C, FAM25G, FAM3D, FAM43A, FBXW10B, FCGR2B, FCGR3B, FFAR2, FGD3, FLG, FLG2, FLVCR2, FNDC9, FOXN1, FRG2B, FRMPD1, FUT2, FUT3, FUT6, FUT7, GAS7, GCOM1, GDPD3, GIPC1, GJB2, GJB6, GLDC, GLTP, GM2A, GNRHR, GOLGA6L2, GOLGA7B, GPR157, GPR15LG, GPR78, GPRC5A, GRHL1, GRHL3, GRPEL2, GSDMA, GYS2, GZMB, H2AJ, H2AL3, HAL, HCAR2, HEPHL1, HES5, HK2, HMOX1, HMOX2, HOMER2, HOPX, HRH3, HRNR, HSPB1, HTR3A, HYAL4, ID1, IER2, IFFO2, IGFL1, IGSF22, IL17A, IL17F, IL19, IL1RN, IL22RA1, IL33R, IL36A, IL36B, IL36G, IL36RN, IL38, INS-IGF2, ITIH1, ITPKC, ITPRID1, ITPRIP, IVL, JAML, JUP, KALRN, KANK1, KAT2B, KAZALD1, KCNJ18, KCNK6, KCNK7, KIF13B, KIR2DS4, KLK10, KLK11, KLK12, KLK13, KLK14, KLK4, KLK5, KLK6, KLK7, KLK8, KLK9, KPLCE, KPRP, KRT1, KRT10, KRT13, KRT14, KRT16, KRT17, KRT2, KRT24, KRT25, KRT26, KRT27, KRT3, KRT33B, KRT37, KRT4, KRT5, KRT6A, KRT6B, KRT6C, KRT72, KRT73, KRT75, KRT76, KRT78, KRT79, KRT80, KRT82, KRT84, KRTAP19-7, KRTAP3-2, KRTAP4-11, KRTAP4-7, KRTAP4-8, KRTAP4-9, KRTAP5-2, KRTAP5-4, KRTAP9-4, KRTAP9-8, KRTAP9-9, KRTDAP, LCE1A, LCE1D, LCE1F, LCE2A, LCE2B, LCE2C, LCE2D, LCE3A, LCE3B, LCE3D, LCE3E, LCE5A, LCE6A, LCN2, LGALS7B, LGALSL, LIPG, LIPK, LIPM, LIPN, LLGL2, LMTK3, LORICRIN, LRRC26, LTB4R, LTB4R2, LY6D, LY6G6C, LYNX1, LYPD2, LYPD3, LYPD5, MAB21L3, MAB21L4, MAFB, MAL, MALL, MAPK3, MAPKAPK3, MARCO, MARCOL, MEFV, METRNL, MGLL, MMP25, MNMIP1, MPIG6B, MPP7, MPZL2, MPZL3, MRGPRX2, MRLN, MROH6, MS4A1, MUC15, MUC21, MUC22, MUC5B, MUCL1, MUCL3, MVK, MXD1, MYO1G, MYZAP, NBEAL2, NBPF4, NCCRP1, NCF1, NEBL, NELL2, NEU2, NFE2, NHERF1, NIBAN2, NIPAL4, NKAIN1, NKPD1, NLRX1, NMU, NOD2, NPEPPS, NWD2, NYAP2, ODF4, OR10G8, OR10H1, OR4C3, OR5AN1, OR5D16, OR5L2, OTOP2, OTOP3, OVOL1, PAQR5, PCDH1, PCP4L1, PDLIM2, PDZK1IP1, PERM1, PGLYRP2, PGLYRP3, PGLYRP4, PHLDB3, PI3, PIM1, PITX1, PKP3, PLA2G2F, PLA2G3, PLA2G4D, PLA2G4E, PLA2G4F, PLCD1, PLCXD1, PLD2, PLEKHM1, PNLIPRP3, PNPLA1, POF1B, POU2F3, PPARD, PPBP, PPFIA3, PPIF, PPL, PRDM1, PRELID1, PRR9, PRSS22, PRSS27, PRSS3, PRSS8, PSG4, PSG7, PSORS1C2, PTK6, PYCARD, RAB10, RAB11A, RAB11FIP1, RAB24, RAB25, RABGGTA, RAET1E, RAET1G, RAET1L, RASAL1, RASGRP1, RDH12, RFPL1, RHBG, RHCG, RHOV, RIMS3, RNASE7, RND1, RNF208, RNF222, RNF223, RNF224, RNF225, RNF39, RPS6KB2, RPTN, RTP5, RUNDC3A, S100A12, S100A14, S100A16, S100A7, S100A7A, S100A8, S100A9, S100P, S1PR4, SACK1A, SACK1C, SACK1G, SASH1, SBSN, SCEL, SCNN1B, SCNN1D, SCNN1G, SDCBP2, SDR16C5, SDR9C7, SELP, SERPINB1, SERPINB11, SERPINB13, SERPINB2, SERPINB3, SERPINB4, SERPINB8, SFN, SFTA2, SFTPA1, SFTPA2, SLAMF7, SLC10A6, SLC13A4, SLC16A6, SLC22A14, SLC22A25, SLC26A9, SLC27A4, SLC34A3, SLC39A2, SLC5A1, SLC5A10, SLC6A14, SLCO4A1, SLPI, SLURP1, SMIM5, SP6, SPACA4, SPANXN5, SPINK5, SPINK6, SPINK7, SPINK8, SPNS2, SPRR1A, SPRR1B, SPRR2A, SPRR2B, SPRR2D, SPRR2E, SPRR2F, SPRR2G, SPRR3, SPRR4, SPTLC3, SQOR, ST8SIA6, STEAP4, STX19, SULT1B1, SULT1C3, SULT2B1, SYCN, SYTL5, TAS2R60, TBC1D3C, TCAF2, TCL1A, TCN1, TEC, TEKT4, TENT5B, TEX101, TGM1, TGM3, TGM5, TGM6, TGM7, THBD, THEM5, TIAM1, TIFAB, TIPE3, TJP3, TM7SF2, TMEM125, TMEM184A, TMEM238L, TMEM40, TMEM45B, TMEM54, TMEM61, TMEM79, TMEM86A, TMPRSS11A, TMPRSS11B, TMPRSS11D, TMPRSS11E, TMPRSS11F, TMPRSS13, TNFRSF13B, TOLLIP, TOM1, TP53INP2, TPSAB1, TREX2, TRIM16, TRIM29, TRIML1, TRPV3, TSC22D2, TTC22, TTC39A, TTC9, TTYH1, TUBA4A, TUBB2A, UNC13D, UNC93A, UPK1A, UPP1, USH1G, USP17L1, USP17L7, USP2, VASN, VGLL1, VSIG10L, VSIG8, VSIR, WFDC12, WFDC5, XCR1, ZNF185, ZNF467, ZNF750
Column: Table1.xlsx-negatively_correated_genes-gene_name
Caption: Click here for additional data file

Genes (633): A2ML1, ABCA12, ABCB11, ABCG4, ABLIM1, ABTB3, ACAA1, ACER1, ACKR1, ACKR2, ACP3, ACP7, ADAMTSL4, ADAP2, ADGRL2, ADRB2, AIF1L, AKR1B10, ALDH3B2, ALOX12B, ALOXE3, ALS2CL, AMER2, ANKRD22, ANKRD31, ANKRD35, ANXA1, ANXA9, AOC1, APOBEC3A, AQP3, ARG1, ARHGAP40, ARHGEF10L, ARHGEF37, ARSF, ARSH, ASPG, ASPRV1, ASTL, ATG9B, ATP10B, ATP13A4, ATP6V0A1, ATP6V0A4, AZGP1, B3GNT8, BDH1, BICDL2, BLNK, BNIPL, BPIFC, BSPRY, C15orf62, C19orf33, C1orf116, C5AR2, C6orf132, C7orf57, C8orf74, CALML3, CALML5, CAPNS2, CARD14, CARD18, CARHSP1, CBLC, CCDC120, CCDC69, CCL24, CCR7, CD164L2, CD177, CD22, CD24, CD244, CD79A, CDA, CDH16, CDSN, CEACAM1, CEACAM19, CEACAM21, CEACAM5, CEACAM6, CEACAM7, CERS3, CES2, CFP, CHI3L2, CHST2, CIDEA, CIMAP2, CITED4, CKMT1A, CKMT1B, CLCA4, CLDN17, CLDN4, CLEC10A, CLEC4D, CLIC3, CLTB, CMA1, CNFN, CNR2, CPEB4, CRABP2, CRCT1, CRISP3, CRNN, CRYBG2, CST3, CST6, CSTA, CSTB, CTSG, CWH43, CXCL17, CXCR1, CXCR2, CXorf66, CYP2C18, CYP2C19, CYP2C9, CYP4B1, CYP4F12, CYP4F22, CYP8B1, CYSRT1, DEFA3, DEFB1, DEFB103A, DEFB103B, DEFB104A, DEFB104B, DEFB4A, DEFB4B, DENND2C, DHRS1, DHRS9, DLX3, DMKN, DNASE1L3, DPEP2NB, DSC2, DSG1, DSG3, DSP, DUOX1, DUOXA1, DUOXA2, DYNAP, ECM1, EHF, ELOVL4, ELOVL7, EMP1, ENDOU, ENKUR, EPGN, EPHA1, EPHB3, EPN3, EPPK1, EPS8L1, EREG, ESRP2, EVPL, FABP12, FABP4, FABP5, FAM25A, FAM25C, FAM25G, FAM3D, FAM43A, FBXW10B, FCGR2B, FCGR3B, FFAR2, FGD3, FLG, FLG2, FLVCR2, FNDC9, FOXN1, FRG2B, FRMPD1, FUT2, FUT3, FUT6, FUT7, GAS7, GCOM1, GDPD3, GIPC1, GJB2, GJB6, GLDC, GLTP, GM2A, GNRHR, GOLGA6L2, GOLGA7B, GPR157, GPR15LG, GPR78, GPRC5A, GRHL1, GRHL3, GRPEL2, GSDMA, GYS2, GZMB, H2AJ, H2AL3, HAL, HCAR2, HEPHL1, HES5, HK2, HMOX1, HMOX2, HOMER2, HOPX, HRH3, HRNR, HSPB1, HTR3A, HYAL4, ID1, IER2, IFFO2, IGFL1, IGSF22, IL17A, IL17F, IL19, IL1RN, IL22RA1, IL33R, IL36A, IL36B, IL36G, IL36RN, IL38, INS-IGF2, ITPKC, ITPRID1, ITPRIP, IVL, JAML, JUP, KALRN, KANK1, KAT2B, KAZALD1, KCNJ18, KCNK6, KCNK7, KIF13B, KIR2DS4, KLK10, KLK11, KLK12, KLK13, KLK14, KLK4, KLK5, KLK6, KLK7, KLK8, KLK9, KPLCE, KPRP, KRT1, KRT10, KRT13, KRT14, KRT16, KRT17, KRT2, KRT24, KRT25, KRT26, KRT27, KRT3, KRT33B, KRT37, KRT4, KRT5, KRT6A, KRT6B, KRT6C, KRT72, KRT73, KRT75, KRT76, KRT78, KRT79, KRT80, KRT82, KRT84, KRTAP19-7, KRTAP3-2, KRTAP4-11, KRTAP4-7, KRTAP4-8, KRTAP4-9, KRTAP5-2, KRTAP5-4, KRTAP9-4, KRTAP9-8, KRTAP9-9, KRTDAP, LCE1A, LCE1D, LCE1F, LCE2A, LCE2B, LCE2C, LCE2D, LCE3A, LCE3B, LCE3D, LCE3E, LCE5A, LCE6A, LCN2, LGALS7B, LGALSL, LIPG, LIPK, LIPM, LIPN, LLGL2, LMTK3, LOC102723971, LORICRIN, LRRC26, LTB4R, LTB4R2, LY6D, LY6G6C, LYNX1, LYPD2, LYPD3, LYPD5, MAB21L3, MAB21L4, MAFB, MAL, MALL, MAPK3, MAPKAPK3, MARCO, MARCOL, MEFV, METRNL, MGLL, MMP25, MNMIP1, MPIG6B, MPP7, MPZL2, MPZL3, MRGPRX2, MRLN, MROH6, MS4A1, MUC15, MUC21, MUC22, MUC5B, MUCL1, MUCL3, MVK, MXD1, MYO1G, MYZAP, NBEAL2, NBPF4, NCCRP1, NCF1, NEBL, NELL2, NEU2, NFE2, NHERF1, NIBAN2, NIPAL4, NKAIN1, NKPD1, NLRX1, NMU, NOD2, NPEPPS, NWD2, NYAP2, ODF4, OR10G8, OR10H1, OR4C3, OR5AN1, OR5D16, OR5L2, OTOP2, OTOP3, OVOL1, PAQR5, PCDH1, PCP4L1, PDLIM2, PDZK1IP1, PERM1, PGLYRP2, PGLYRP3, PGLYRP4, PHLDB3, PI3, PIM1, PITX1, PKP3, PLA2G2F, PLA2G3, PLA2G4D, PLA2G4E, PLA2G4F, PLCD1, PLCXD1, PLD2, PLEKHM1, PNLIPRP3, PNPLA1, POF1B, POU2F3, PPARD, PPBP, PPFIA3, PPIF, PPL, PRDM1, PRELID1, PRR9, PRSS22, PRSS27, PRSS3, PRSS8, PSG4, PSG7, PSORS1C2, PTK6, PYCARD, RAB10, RAB11A, RAB11FIP1, RAB24, RAB25, RABGGTA, RAET1E, RAET1G, RAET1L, RASAL1, RASGRP1, RDH12, RFPL1, RHBG, RHCG, RHOV, RIMS3, RNASE7, RND1, RNF208, RNF222, RNF223, RNF224, RNF225, RNF39, RPS6KB2, RPTN, RTP5, RUNDC3A, S100A12, S100A14, S100A16, S100A7, S100A7A, S100A8, S100A9, S100P, S1PR4, SACK1A, SACK1C, SACK1G, SASH1, SBSN, SCEL, SCNN1B, SCNN1D, SCNN1G, SDCBP2, SDR16C5, SDR9C7, SELP, SERPINB1, SERPINB11, SERPINB13, SERPINB2, SERPINB3, SERPINB4, SERPINB8, SFN, SFTA2, SFTPA1, SFTPA2, SLAMF7, SLC10A6, SLC13A4, SLC16A6, SLC22A14, SLC22A25, SLC26A9, SLC27A4, SLC34A3, SLC39A2, SLC5A1, SLC5A10, SLC6A14, SLCO4A1, SLPI, SLURP1, SMIM5, SP6, SPACA4, SPANXN5, SPINK5, SPINK6, SPINK7, SPINK8, SPNS2, SPRR1A, SPRR1B, SPRR2A, SPRR2B, SPRR2D, SPRR2E, SPRR2F, SPRR2G, SPRR3, SPRR4, SPTLC3, SQOR, ST8SIA6, STEAP4, STX19, SULT1B1, SULT1C3, SULT2B1, SYCN, SYTL5, TAS2R60, TBC1D3C, TCAF2, TCL1A, TCN1, TEC, TEKT4, TENT5B, TEX101, TGM1, TGM3, TGM5, TGM6, TGM7, THBD, THEM5, TIAM1, TIFAB, TIPE3, TJP3, TM7SF2, TMEM125, TMEM184A, TMEM238L, TMEM40, TMEM45B, TMEM54, TMEM61, TMEM79, TMEM86A, TMPRSS11A, TMPRSS11B, TMPRSS11D, TMPRSS11E, TMPRSS11F, TMPRSS13, TNFRSF13B, TOLLIP, TOM1, TP53INP2, TPSAB1, TREX2, TRIM16, TRIM29, TRIML1, TRPV3, TSC22D2, TTC22, TTC39A, TTC9, TTYH1, TUBA4A, TUBB2A, UNC13D, UNC93A, UPK1A, UPP1, USH1G, USP17L1, USP17L7, USP2, VASN, VGLL1, VSIG10L, VSIG8, VSIR, WFDC12, WFDC5, XCR1, ZNF185, ZNF467, ZNF750
Column: Table1.xlsx-negatively_correated_genes-gene_id
Caption: Click here for additional data file

Paper: PMC10081451
